Paper: PMC7291280
Gene lists read by software from the paper's tables and supplementary files (Rummagene). Names were converted to human gene symbols, whatever the organism studied; row order is not kept.

Column: cells-09-01156.nxml--Gene_Symbol; cells-09-01156.nxml--Kinase
Caption: kinase genes. The number of genetic interaction partners for each kinase is shown in **Table 3**  The number of genetic interaction partners for each kinaseABL1ACVR1AGKASCIZAURKBBRD4BRSK2CKMT1ACOL4A3BPDYRK3EPHA4FASTKD5FGRIKBKEMAP4K3MAPK9MARK2MGC42105PAK1PAK2PIK3CBPRKCEPRKCQSH3BP5LSRCTGFBR3TSSK2ZAK
Genes (27): AURKB, PRKCE, DYRK3, ACVR1, CKMT1A, TGFBR3, PRKCQ, BRSK2, SRC, TSSK2, ATMIN, PAK1, FASTKD5, SH3BP5L, BRD4, ABL1, PAK2, EPHA4, CERT1, FGR, MARK2, PIK3CB, MAP4K3, IKBKE, MAP3K20, MAPK9, AGK
